Source: Rummagene, which extracts columns of genes from supplementary tables. Genes are given as human symbols even where the study used another organism, and not in the table's order.

Genes (14): CDRT4, SCO1, PRDM10, FBXW10B, DNAH9, SMN1, TVP23C, ADPRM, HS3ST3B1, TRIM16, CCL18, FBLIM1, INO80, TRIP10
Column: v1.xml-Table_3-LF-KM

Paper: PMC4940283
